Paper: PMC11849234
Gene lists read by software from the paper's tables and supplementary files (Rummagene). Names were converted to human gene symbols, whatever the organism studied; row order is not kept.

Column: 13287_2025_4195_MOESM1_ESM.docx-0-Target
Genes (5): AFP FBF1 FOXA2 POU5F1 SOX2
